Paper: PMC3543319
Gene lists read by software from the paper's tables and supplementary files (Rummagene). Names were converted to human gene symbols, whatever the organism studied; row order is not kept.

Column: pone.0053641.pdf-0-Gene_ID
Genes (24): CCL8, IL2RA, CSF3, IL6, TGFB1, IL1A, CCL4, CCL2, IL16, CXCL8, ITGB8, CSF2, IL1RN, CXCL10, IL10, CCL3, IL7, CCL5, IL12B, TNF, IL18, ICAM1, CCL7, IL1B
